Source: Rummagene, which extracts columns of genes from supplementary tables. Genes are given as human symbols even where the study used another organism, and not in the table's order.

Genes (7): FGD1, FGD3, FGD4, FGD5, FGD6, IDI1, IDI2
Column: frph-06-1445862.nxml-Table_1-Variables

Paper: PMC11629399
